Paper: PMC12502492 (part 2 of 3)
Source: Rummagene, which extracts columns of genes from supplementary tables. Genes are given as human symbols even where the study used another organism, and not in the table's order.

Column: 13046_2025_3537_MOESM1_ESM.xlsx-Signature_5-ENSEMBL
Genes (427): ABHD2, ACP3, ACSL4, ACSS3, ADA2, ADARB1, ADGRG2, ADI1, AFAP1L2, AGL, AHSA1, AIMP2, ALS2, AMOT, ANKH, ANKRD17, ANKRD22, ANKRD50, ANTXR1, ANXA2, AOPEP, APH1B, APLN, APOBEC3G, AQP5, ARF3, ARF4, ARHGDIB, ARL1, ARL4A, ARPIN, ARSJ, ATL1, ATP1B3, ATP2B1, ATP6AP2, ATPSCKMT, ATRAID, AXIN2, BCAR3, BCL2L11, BECN1, BGN, BHLHE41, BMPR1B, BNC2, C11orf71, C14orf119, C1QTNF1, C1orf216, C2CD2L, CACNA1A, CALR, CAMK2B, CAMK2N2, CAPS, CCDC126, CCDC170, CCDC3, CCDC80, CCL2, CCM2, CCNA1, CD34, CD44, CD63, CDC42EP3, CDC50B, CDH2, CDK5R1, CEBPD, CEMIP, CENPF, CFAP276, CFAP90, CFH, CHI3L1, CHN1, CHPF2, CHST6, CIITA, CITED4, CLGN, CNPY2, COL12A1, COL14A1, COLGALT2, COXFA4, CPE, CRY1, CTHRC1, CTSO, CXCL6, CYB561A3, CYBRD1, CYP27A1, CYP4B1, CYP4V2, CYP4X1, CZIB, DACH1, DAP, DCLK2, DDX11, DIRAS3, DMRT1, DNAJB6, DOCK11, DSC2, DSC3, DUSP23, ELAPOR1, EMP2, ENPP1, EPAS1, EPHA7, EVA1C, EXOSC4, EYA2, EYA4, FAM221A, FAM222A, FAM43A, FAR1, FAS, FBLN5, FGF9, FHL2, FKBP1B, FOXC1, FYN, FZD10, GAD1, GALNT10, GALNT16, GALNT6, GAS2L1, GBP4, GFOD1, GGA2, GLCCI1, GNAI2, GPC4, GPM6B, GPR173, GPX4, GSN, GSTZ1, GXYLT2, H2BC5, HBEGF, HDAC9, HEG1, HEY1, HEY2, HIP1, HIPK1, HRK, HSPA4L, HSPA5, HSPH1, HYAL2, ICA1, IGSF9, IL13RA1, IL15RA, IL17RD, IL1R1, IL6ST, INTS15, INTS5, IRF2BPL, ITGAV, ITGB8, ITPR2, JADE1, JMJD1C, KCTD14, KIAA1191, KLHL2, KLHL21, KLHL42, KRT23, KRT5, KRT7, LAMP5, LAPTM4A, LAYN, LEF1, LEMD1, LIPA, LOXL1, LPAR1, LPAR3, LPIN1, LRMDA, LRP2, LRP4, LUM, LYN, LYRM1, MACF1, MAMLD1, MAN1A1, MANF, MAOB, MAP1B, MAP4, MAPK10, MATN2, MCOLN3, MCRS1, MCUB, MEIS1, MFSD2A, MGAT1, MGAT4B, MGP, MKNK1, MLPH, MMP2, MRNIP, MRPL15, MT1E, MT1F, MT1G, MT2A, MTLN, MTOR, MUC16, MXRA7, MYD88, MYOF, NANOS1, NAV2, NCAM1, NCLN, NDE1, NDUFA1, NELL2, NFIB, NFIX, NGFR, NIBAN1, NLRP1, NNMT, NPAS3, NPR2, NPR3, NR2F1, NRCAM, NRGN, NSG1, NT5E, NUP42, NXT2, OGDH, OSBPL3, OSR2, OSTF1, OXCT1, PALLD, PARP3, PBRM1, PCDH18, PCDH19, PDE3A, PDE5A, PDZRN3, PEAK1, PERP, PGM2L1, PHF20L1, PHLDA2, PHTF1, PIK3R3, PINLYP, PLAT, PLEKHO1, PLP2, PLPP2, PLPP3, PLXNA2, POC1A, PODXL, PPFIBP1, PRKAR2B, PRKCH, PRKCSH, PRPF8, PRR15, PRRT3, PRSS23, PSME4, PSPH, PTGER4, PTGS2, PTPN21, PTPRG, QPCT, RAB11B, RAB31, RAB39B, RALA, RAMP1, RASEF, RASSF8, RBBP8, RBM15B, RBM3, RBP1, RCN2, RDX, RERE, REXO2, RGL1, RGL3, RGS4, RHOBTB1, RIC3, RIN2, RNF150, ROR1, RTL8C, RUFY3, RUNX2, RUNX3, S100A11, S1PR1, S1PR3, SACS, SBSPON, SCD5, SCN1B, SDCBP, SEC11A, SEMA3A, SEMA3C, SEMA5B, SERPINA1, SERPINB6, SERPINB8, SERPINI1, SF1, SGPL1, SH3BP5, SHISA5, SIAE, SLC16A1, SLC1A4, SLC38A2, SLC39A8, SLC4A11, SLC52A2, SLC9A2, SLIT2, SMIM19, SMIM29, SMPD1, SMPD3, SNCAIP, SOBP, SPON1, SSPN, ST6GALNAC1, STAMBPL1, STEAP1, STK38L, STXBP6, SUMF2, SUSD2, SUSD6, SYT11, SYT17, TACSTD2, TBC1D4, TCF4, TCTA, TENT5C, TFPI2, THSD4, TIMP1, TM4SF1, TM9SF2, TMCC2, TMED1, TMEM100, TMEM109, TMEM116, TMEM158, TMEM35A, TMTC2, TNFRSF19, TNFRSF21, TNFSF10, TNPO2, TP53I3, TPPP3, TRA2A, TRIL, TSEN2, TSHZ2, TSPAN13, TSPAN6, TTC39C, TTL, TTLL7, TUBA1A, UBASH3B, UBE2D4, UBP1, UMAD1, UQCRH, USP54, VCAM1, VIM, VPS13D, VPS28, WLS, ZBED11, ZBTB20, ZBTB7C, ZDHHC2, ZDHHC3, ZFHX3, ZMIZ2, ZNF704

Column: 13046_2025_3537_MOESM1_ESM.xlsx-Signature_5-SYMBOL
Genes (432): ABHD2, ACP3, ACSL4, ACSS3, ADA2, ADARB1, ADGRG2, ADI1, AFAP1L2, AGL, AHSA1, AIMP2, ALS2, AMOT, ANKH, ANKRD17, ANKRD22, ANKRD50, ANTXR1, ANXA2, AOPEP, APH1B, APLN, APOBEC3G, AQP5, ARF3, ARF4, ARHGDIB, ARL1, ARL4A, ARPIN, ARSJ, ATL1, ATP1B3, ATP2B1, ATP6AP2, ATPSCKMT, ATRAID, AXIN2, BCAR3, BCL2L11, BECN1, BGN, BHLHE41, BMPR1B, BNC2, C11orf71, C14orf119, C1QTNF1, C1orf216, C2CD2L, CACNA1A, CALR, CAMK2B, CAMK2N2, CAPS, CCDC126, CCDC170, CCDC3, CCDC80, CCL2, CCM2, CCNA1, CD34, CD44, CD63, CDC42EP3, CDC50B, CDH2, CDK5R1, CEBPD, CEMIP, CENPF, CFAP276, CFAP90, CFH, CHI3L1, CHN1, CHPF2, CHST6, CIITA, CITED4, CLGN, CNPY2, COL12A1, COL14A1, COLGALT2, COXFA4, CPE, CRY1, CTHRC1, CTSO, CXCL6, CYB561A3, CYBRD1, CYP27A1, CYP4B1, CYP4V2, CYP4X1, CZIB, DACH1, DAP, DCLK2, DDX11, DIRAS3, DMRT1, DNAJB6, DOCK11, DSC2, DSC3, DUSP23, ELAPOR1, EMP2, ENPP1, EPAS1, EPHA7, EVA1C, EXOSC4, EYA2, EYA4, FAM221A, FAM222A, FAM43A, FAR1, FAS, FBLN5, FGF9, FHL2, FKBP1B, FOXC1, FYN, FZD10, GAD1, GALNT10, GALNT16, GALNT6, GAS2L1, GBP4, GFOD1, GGA2, GLCCI1, GNAI2, GPC4, GPM6B, GPR173, GPX4, GSN, GSTZ1, GXYLT2, H2BC5, HBEGF, HDAC9, HEG1, HEY1, HEY2, HIP1, HIPK1, HRK, HSPA4L, HSPA5, HSPH1, HYAL2, ICA1, IGSF9, IL13RA1, IL15RA, IL17RD, IL1R1, IL6ST, INTS15, INTS5, IRF2BPL, ITGAV, ITGB8, ITPR2, JADE1, JMJD1C, KCTD14, KIAA1191, KLHL2, KLHL21, KLHL42, KRT23, KRT5, KRT7, LAMP5, LAPTM4A, LAYN, LEF1, LEMD1, LIPA, LOXL1, LPAR1, LPAR3, LPIN1, LRMDA, LRP2, LRP4, LUM, LYN, LYRM1, MACF1, MAMLD1, MAN1A1, MANF, MAOB, MAP1B, MAP4, MAPK10, MATN2, MCOLN3, MCRS1, MCUB, MEIS1, MFSD2A, MGAT1, MGAT4B, MGP, MKNK1, MLPH, MMP2, MRNIP, MRPL15, MT-CO3, MT-CYB, MT-ND1, MT-ND6, MT1E, MT1F, MT1G, MT2A, MTLN, MTOR, MUC16, MXRA7, MYD88, MYOF, NANOS1, NAV2, NCAM1, NCLN, NCOR2, NDE1, NDUFA1, NELL2, NFIB, NFIX, NGFR, NIBAN1, NLRP1, NNMT, NPAS3, NPR2, NPR3, NR2F1, NRCAM, NRGN, NSG1, NT5E, NUP42, NXT2, OGDH, OSBPL3, OSR2, OSTF1, OXCT1, PALLD, PARP3, PBRM1, PCDH18, PCDH19, PDE3A, PDE5A, PDZRN3, PEAK1, PERP, PGM2L1, PHF20L1, PHLDA2, PHTF1, PIK3R3, PINLYP, PLAT, PLEKHO1, PLP2, PLPP2, PLPP3, PLXNA2, POC1A, PODXL, PPFIBP1, PRKAR2B, PRKCH, PRKCSH, PRPF8, PRR15, PRRT3, PRSS23, PSME4, PSPH, PTGER4, PTGS2, PTPN21, PTPRG, QPCT, RAB11B, RAB31, RAB39B, RALA, RAMP1, RASEF, RASSF8, RBBP8, RBM15B, RBM3, RBP1, RCN2, RDX, RERE, REXO2, RGL1, RGL3, RGS4, RHOBTB1, RIC3, RIN2, RNF150, ROR1, RTL8C, RUFY3, RUNX2, RUNX3, S100A11, S1PR1, S1PR3, SACS, SBSPON, SCD5, SCN1B, SDCBP, SEC11A, SEMA3A, SEMA3C, SEMA5B, SERPINA1, SERPINB6, SERPINB8, SERPINI1, SF1, SGPL1, SH3BP5, SHISA5, SIAE, SLC16A1, SLC1A4, SLC38A2, SLC39A8, SLC4A11, SLC52A2, SLC9A2, SLIT2, SMIM19, SMIM29, SMPD1, SMPD3, SNCAIP, SOBP, SPON1, SSPN, ST6GALNAC1, STAMBPL1, STEAP1, STK38L, STXBP6, SUMF2, SUSD2, SUSD6, SYT11, SYT17, TACSTD2, TBC1D4, TCF4, TCTA, TENT5C, TFPI2, THSD4, TIMP1, TM4SF1, TM9SF2, TMCC2, TMED1, TMEM100, TMEM109, TMEM116, TMEM158, TMEM35A, TMTC2, TNFRSF19, TNFRSF21, TNFSF10, TNPO2, TP53I3, TPPP3, TRA2A, TRIL, TSEN2, TSHZ2, TSPAN13, TSPAN6, TTC39C, TTL, TTLL7, TUBA1A, UBASH3B, UBE2D4, UBP1, UMAD1, UQCRH, USP54, VCAM1, VIM, VPS13D, VPS28, WLS, ZBED11, ZBTB20, ZBTB7C, ZDHHC2, ZDHHC3, ZFHX3, ZMIZ2, ZNF704

Column: 13046_2025_3537_MOESM1_ESM.xlsx-Signature_6-ENSEMBL
Genes (322): ACADSB, ACTN4, ADAP1, ADD3, ADGRG1, ADGRL1, AK2, AK4, ALDH18A1, ALDH3B1, ALDH3B2, ALDH5A1, ALPG, AMPD3, ANKRD37, APOOL, ARFGEF3, ARL4D, ARLN, ARPC1A, ASS1, ATP5MC2, ATP5MF, ATP5MK, ATP8B1, AUTS2, BACE2, BAIAP2L1, BCAM, BCAS4, BDH1, BNIP3, BST2, BTF3, BTG3, CBR1, CCT7, CD19, CD55, CD81, CDR2L, CEBPB, CFD, CHMP4B, CIBAR1, COMMD7, COPB2, COPRS, COX7B, CST3, CTR9, CTSD, CTSF, CXXC5, CYB561, CYSTM1, DAPL1, DCXR, DEPTOR, DHRS2, DNAJB13, DNPH1, DOP1B, DRC12, DSN1, DUSP22, DYNLT2B, EFNA1, EGLN1, EIF2S2, EIF4A2, ELF3, EMD, EML2, ENO2, ENTPD6, EPB41L1, EPCAM, EPHB3, EPHX1, EPN3, ERBB2, ERBB3, ETFB, FAM162A, FAM174B, FKBP9, FLNB, FOLR1, FOXA2, FOXO4, FOXO6, GAPDH, GATA2, GCLM, GGT6, GLB1L2, GOT1, GPRC5C, GRAMD2A, GTF2H5, H1-2, H3-3B, HEMK1, HID1, HINT3, HMGN1, HNRNPF, HOMER2, HOXA4, HOXA5, HOXC10, HOXC6, HOXC9, HSPA12A, HSPA1A, HSPB1, HSPBP1, IFNAR1, IFNAR2, INPP5A, IRAK1, JMJD8, KAZALD1, KCMF1, KDF1, KIF11, KIF3B, KIZ, KLHDC10, KLK11, KMT5C, KRT86, LAMP2, LAMTOR4, LAMTOR5, LDLRAD1, LPIN3, LRRC23, LTA4H, MACROH2A1, MAL2, MBTPS2, MCCC1, MGST2, MID1IP1, MLXIPL, MMRN2, MOB1A, MORN2, MPI, MPP7, MRFAP1, MRFAP1L2, MSLN, MSRB2, MTG2, MTHFD2, MTUS1, MUC1, NCOA4, NCS1, NDFIP1, NDRG1, NDRG3, NDUFAB1, NDUFAF6, NDUFB8, NDUFV3, NECTIN4, NHERF2, NHLRC2, NIT2, NMD3, NMU, NPAS2, NUCB2, OAT, OCIAD1, OPA1, OTUD1, PABIR2, PARL, PARVA, PAX6, PCDH1, PCM1, PDHA1, PDK1, PDS5A, PGK1, PHLDA3, PIK3CB, PIM3, PLCE1, PLEKHB1, PNKD, PPP1R3G, PPP2R2C, PRELID3B, PRKCA, PRKCI, PROM2, PRR15L, PRR29, PRSS22, PRSS8, PSMA1, PSMD6, PTAFR, PTGES3, PTP4A2, PTPRU, PTTG1, PURA, R3HDM2, RAB36, RAB40B, RAP1GAP, RASGEF1A, RBBP7, RETSAT, RNASE1, RNF141, RNFT2, RPL19, RPL23, RPL39L, RPS12, RPS14, RPS21, RPS27, RPS27A, RPS7, RTL8A, RUNDC1, RUNX1, SCAMP5, SCD, SCNN1A, SEM1, SERP1, SERTAD2, SFXN2, SFXN4, SLC11A2, SLC25A3, SLC27A3, SLC40A1, SLC44A4, SLC7A4, SLC7A8, SLK, SMC1A, SMIM5, SMPD4, SOD3, SON, SPEF2, SPINT2, SPRYD3, SREK1IP1, ST6GAL1, STING1, STX16, SUCLG2, SULT1A1, SYPL1, SYT7, TAGLN2, TBCA, TCEA3, TCFL5, TEX2, TFF3, TFRC, THOC7, THRA, TLE5, TLE6, TM9SF3, TMBIM6, TMC4, TMED4, TMEM164, TMEM54, TMEM67, TMF1, TNK2, TNNI3, TOMM70, TOP2A, TRAP1, TRIM28, TRIM29, TRIM56, TRIM8, TSC22D3, TSLIG3C, TSPAN3, TSTD1, TTC3, UBE2D2, UBL4A, UQCRFS1, VAPB, VCF2, VDAC1, VDAC2, VEGFA, VPS36, VTCN1, WDR11, WDR45B, WDR54, WIPF2, WT1, YIPF4, ZBTB42, ZNF185, ZNF511, ZNRF1

Column: 13046_2025_3537_MOESM1_ESM.xlsx-Signature_6-SYMBOL
Genes (321): ACADSB, ACTN4, ADAP1, ADD3, ADGRG1, ADGRL1, AK2, AK4, ALDH18A1, ALDH3B1, ALDH3B2, ALDH5A1, ALPG, AMPD3, ANKRD37, APOOL, ARFGEF3, ARL4D, ARLN, ARPC1A, ASS1, ATP5MC2, ATP5MF, ATP5MK, ATP8B1, AUTS2, BACE2, BAIAP2L1, BCAM, BCAS4, BDH1, BNIP3, BST2, BTF3, BTG3, CBR1, CCT7, CD19, CD55, CD81, CDR2L, CEBPB, CFD, CHMP4B, CIBAR1, COMMD7, COPB2, COPRS, COX7B, CST3, CTR9, CTSD, CTSF, CXXC5, CYB561, CYSTM1, DAPL1, DCXR, DEPTOR, DHRS2, DNAJB13, DNPH1, DOP1B, DRC12, DSN1, DUSP22, DYNLT2B, EFNA1, EGLN1, EIF2S2, EIF4A2, ELF3, EMD, EML2, ENO2, ENTPD6, EPB41L1, EPCAM, EPHB3, EPHX1, EPN3, ERBB2, ERBB3, ETFB, FAM162A, FAM174B, FKBP9, FLNB, FOLR1, FOXA2, FOXO4, FOXO6, GAPDH, GATA2, GCLM, GGT6, GLB1L2, GOT1, GPRC5C, GRAMD2A, GTF2H5, H1-2, H3-3B, HEMK1, HID1, HINT3, HMGN1, HNRNPF, HOMER2, HOXA4, HOXA5, HOXC10, HOXC6, HOXC9, HSPA12A, HSPA1A, HSPB1, HSPBP1, IFNAR1, IFNAR2, INPP5A, IRAK1, JMJD8, KAZALD1, KCMF1, KDF1, KIF11, KIF3B, KIZ, KLHDC10, KLK11, KMT5C, KRT86, LAMP2, LAMTOR4, LAMTOR5, LDLRAD1, LPIN3, LRRC23, LTA4H, MACROH2A1, MAL2, MBTPS2, MCCC1, MGST2, MID1IP1, MLXIPL, MMRN2, MOB1A, MORN2, MPI, MPP7, MRFAP1, MSLN, MSRB2, MTG2, MTHFD2, MTUS1, MUC1, NCOA4, NCS1, NDFIP1, NDRG1, NDRG3, NDUFAB1, NDUFAF6, NDUFB8, NDUFV3, NECTIN4, NHERF2, NHLRC2, NIT2, NMD3, NMU, NPAS2, NUCB2, OAT, OCIAD1, OPA1, OTUD1, PABIR2, PARL, PARVA, PAX6, PCDH1, PCM1, PDHA1, PDK1, PDS5A, PGK1, PHLDA3, PIK3CB, PIM3, PLCE1, PLEKHB1, PNKD, PPP1R3G, PPP2R2C, PRELID3B, PRKCA, PRKCI, PROM2, PRR15L, PRR29, PRSS22, PRSS8, PSMA1, PSMD6, PTAFR, PTGES3, PTP4A2, PTPRU, PTTG1, PURA, R3HDM2, RAB36, RAB40B, RAP1GAP, RASGEF1A, RBBP7, RETSAT, RNASE1, RNF141, RNFT2, RPL19, RPL23, RPL39L, RPS12, RPS14, RPS21, RPS27, RPS27A, RPS7, RTL8A, RUNDC1, RUNX1, SCAMP5, SCD, SCNN1A, SEM1, SERP1, SERTAD2, SFXN2, SFXN4, SLC11A2, SLC25A3, SLC27A3, SLC40A1, SLC44A4, SLC7A4, SLC7A8, SLK, SMC1A, SMIM5, SMPD4, SOD3, SON, SPEF2, SPINT2, SPRYD3, SREK1IP1, ST6GAL1, STING1, STX16, SUCLG2, SULT1A1, SYPL1, SYT7, TAGLN2, TBCA, TCEA3, TCFL5, TEX2, TFF3, TFRC, THOC7, THRA, TLE5, TLE6, TM9SF3, TMBIM6, TMC4, TMED4, TMEM164, TMEM54, TMEM67, TMF1, TNK2, TNNI3, TOMM70, TOP2A, TRAP1, TRIM28, TRIM29, TRIM56, TRIM8, TSC22D3, TSLIG3C, TSPAN3, TSTD1, TTC3, UBE2D2, UBL4A, UQCRFS1, VAPB, VCF2, VDAC1, VDAC2, VEGFA, VPS36, VTCN1, WDR11, WDR45B, WDR54, WIPF2, WT1, YIPF4, ZBTB42, ZNF185, ZNF511, ZNRF1

Column: 13046_2025_3537_MOESM1_ESM.xlsx-Signature_7-ENSEMBL
Genes (447): ABCA2, ABO, ACSM3, ACTRT3, ACVR2B, ADAM9, ADCY6, ADCY7, ADGRG6, ADGRL3, AFF3, AIF1L, ALAD, ALDH1A1, AMN1, AMZ2, ANKRD11, ANP32E, ANTXR2, APAF1, ARAP1, ARID3A, ARL16, ARL2BP, ARL6IP1, ARNT, ARRDC4, ASPH, ATOH8, ATP1B1, ATP6V1G1, AUH, B4GALT4, B4GALT6, B4GAT1, BARX2, BICC1, BMP3, BMP4, BTG1, C11orf58, C1QTNF6, C1RL, C1orf21, C2CD5, C5orf15, CADM1, CADPS2, CAMK2N1, CAPRIN2, CBX1, CBX4, CCDC198, CCDC28A, CCN1, CCN2, CCNDBP1, CCNG2, CD109, CDC42SE1, CDK19, CEP44, CERK, CERS2, CETN3, CFAP70, CGN, CHD9NB, CHMP6, CHST14, CHST2, CLDN10, CLDND1, CLXN, CMAS, CMPK1, CNKSR3, CNOT6L, COL1A2, COL27A1, COL2A1, CORO2A, CPD, CPXM2, CRYM, CRYZ, CSNK2A2, CTH, CTNNAL1, CTSC, CTSL, CTSZ, CYP1B1, CYS1, DAB2, DAB2IP, DENND5B, DHX40, DNAJB9, DOCK3, DPYD, DPYSL3, DSE, DSG2, ECPAS, EDEM3, EEF1A2, EFEMP1, EIF4E3, ENC1, ENPP2, ENPP5, EPB41L4B, EPDR1, EPHA2, EPS8L2, ERAP1, ERLIN2, ERP44, EVA1B, FAM114A1, FAM131A, FAM171B, FAM234B, FAR2, FAT1, FBXO15, FBXO21, FBXO8, FEM1B, FGFR1, FOXJ1, FOXP1, FREM2, FRRS1L, FZD5, FZD6, FZD7, FZD8, GABARAPL1, GADD45A, GALNT2, GFPT1, GGH, GKAP1, GLRB, GLRX, GLT8D1, GNAI1, GOLGA5, GOLGA8A, GOLGA8B, GOLIM4, GOLM1, GOLPH3L, GOLT1B, GPC3, GPR27, GPRC5A, GPRC5B, GPRIN3, GRB14, GSTA4, GUCY1B1, H2BC15, HCFC1R1, HDDC2, HDHD3, HMGB2, HOXD1, HOXD8, HPN, HSP90B1, ID1, ID2, IFT140, IFT27, IGDCC3, IGF1R, IGF2R, IGFBP7, INAFM2, IPO7, IPO8, IRF2BP2, IRX3, ISCU, ITPRID2, JAM3, KANSL1, KBTBD11, KCTD20, KDELR3, KHDC4, KIAA1958, KIF12, KIFC3, KISS1R, KITLG, KLHDC9, KLHL5, KRAS, KRCC1, KREMEN1, LAMA5, LAMB1, LAMC1, LFNG, LIMA1, LIN7A, LLGL2, LMAN1, LOC102724594, LPP, LRATD2, LTBP1, LYNX1, LYPLA1, LYRM9, LZTS1, MACROD1, MAD2L1BP, MAFG, MAGI3, MAN2A1, MANBA, MAP1LC3A, MAP2, MAP2K1, MAPK8IP3, MDFI, MDFIC, MECOM, MEGF9, MELTF, METRN, MFHAS1, MGAT3, MITF, MMD, MME, MMP14, MMP24OS, MORN3, MOXD1, MPST, MPV17L, MR1, MSANTD3, MSI2, MSR1, MSTO1, MSX1, MTR, MTSS1, MUC20, MUS81, MVB12B, MXRA8, MYOM1, MYRF, N4BP2, NAGA, NBPF11, NBPF12, NCSTN, NEBL, NEIL1, NET1, NFATC4, NFIC, NID1, NLGN4X, NPTX2, NR2F2, NRIP1, NRP2, NRXN3, NSMAF, NTN4, P3H3, P4HB, PABPC4, PACRG, PAG1, PALM3, PAQR5, PARD6B, PARP16, PBX3, PCDHB5, PDE4DIP, PDGFB, PDGFC, PDGFRB, PDIA3, PDPN, PDXDC1, PGBD5, PHF2, PIK3IP1, PIM1, PIP5K1A, PITPNM3, PLAG1, PLEKHA1, PLOD2, PLS1, PLXNB2, POFUT4, POGLUT2, POGZ, PPIE, PPP3CB, PRRX2, PRTG, PRUNE1, PTGIS, PTGR1, PTGR3, PTP4A3, PTPN3, PTPRD, PTPRF, PYROXD1, QNG1, RARRES2, RASGRP2, RASL12, RBM23, RBPJ, RBPMS2, RCC2, RCOR2, RECQL, RGP1, RGS3, RGS9, RIOK3, RIPPLY3, RPL4, RPS2, RPS20, RRAS2, SALL4, SCIN, SCMH1, SEC14L6, SEC61B, SEMA3B, SEMA4A, SEMA4D, SERF2, SERINC5, SERPINF1, SERPING1, SFRP1, SHH, SLC16A3, SLC16A5, SLC2A1, SLC2A10, SLC2A3, SLC31A1, SLC35B2, SLC36A4, SLC38A10, SLC44A5, SLITRK5, SMAD6, SMCO4, SMIM14, SMIM30, SMOC2, SOX6, SPP1, SRP9, STK33, SULF2, SYBU, TARS2, TBC1D32, TBX2, TDRP, TEAD3, TFPI, TGOLN2, THSD7A, TM2D3, TM7SF3, TMC6, TMEM107, TMEM123, TMEM141, TMEM14B, TMEM181, TMEM200B, TMEM245, TMEM45A, TMEM47, TMEM63B, TMEM8B, TMEM94, TMEM98, TNFRSF10B, TNFRSF11B, TOR4A, TOX3, TRAPPC8, TRIM6, TRIOBP, TRIQK, TRPT1, TSPAN5, TTBK2, TTC14, TUB, TULP3, TUSC3, UBALD2, UBL3, UGCG, UGDH, UNC50, UTRN, VANGL2, VASN, WDR19, WDR72, WDR86, WEE1, WNK2, WNT5A, WWC2, YPEL2, YPEL3, ZC3H6, ZDBF2, ZDHHC8, ZFAND3, ZNF189, ZNF253, ZNF397, ZNF532, ZNF618, ZNF687, ZNF738

Column: 13046_2025_3537_MOESM1_ESM.xlsx-Signature_7-SYMBOL
Genes (446): ABCA2, ABO, ACSM3, ACTRT3, ACVR2B, ADAM9, ADCY6, ADCY7, ADGRG6, ADGRL3, AFF3, AIF1L, ALAD, ALDH1A1, AMN1, AMZ2, ANKRD11, ANP32E, ANTXR2, APAF1, ARAP1, ARID3A, ARL16, ARL2BP, ARL6IP1, ARNT, ARRDC4, ASPH, ATOH8, ATP1B1, ATP6V1G1, AUH, B4GALT4, B4GALT6, B4GAT1, BARX2, BICC1, BMP3, BMP4, BTG1, C11orf58, C1QTNF6, C1RL, C1orf21, C2CD5, C5orf15, CADM1, CADPS2, CAMK2N1, CAPRIN2, CBX1, CBX4, CCDC198, CCDC28A, CCN1, CCN2, CCNDBP1, CCNG2, CD109, CDC42SE1, CDK19, CEP44, CERK, CERS2, CETN3, CFAP70, CGN, CHMP6, CHST14, CHST2, CLDN10, CLDND1, CLXN, CMAS, CMPK1, CNKSR3, CNOT6L, COL1A2, COL27A1, COL2A1, CORO2A, CPD, CPXM2, CRYM, CRYZ, CSNK2A2, CTH, CTNNAL1, CTSC, CTSL, CTSZ, CYP1B1, CYS1, DAB2, DAB2IP, DENND5B, DHX40, DNAJB9, DOCK3, DPYD, DPYSL3, DSE, DSG2, ECPAS, EDEM3, EEF1A2, EFEMP1, EIF4E3, ENC1, ENPP2, ENPP5, EPB41L4B, EPDR1, EPHA2, EPS8L2, ERAP1, ERLIN2, ERP44, EVA1B, FAM114A1, FAM131A, FAM171B, FAM234B, FAR2, FAT1, FBXO15, FBXO21, FBXO8, FEM1B, FGFR1, FOXJ1, FOXP1, FREM2, FRRS1L, FZD5, FZD6, FZD7, FZD8, GABARAPL1, GADD45A, GALNT2, GFPT1, GGH, GKAP1, GLRB, GLRX, GLT8D1, GNAI1, GOLGA5, GOLGA8A, GOLGA8B, GOLIM4, GOLM1, GOLPH3L, GOLT1B, GPC3, GPR27, GPRC5A, GPRC5B, GPRIN3, GRB14, GSTA4, GUCY1B1, H2BC15, HCFC1R1, HDDC2, HDHD3, HMGB2, HOXD1, HOXD8, HPN, HSP90B1, ID1, ID2, IFT140, IFT27, IGDCC3, IGF1R, IGF2R, IGFBP7, INAFM2, IPO7, IPO8, IRF2BP2, IRX3, ISCU, ITPRID2, JAM3, KANSL1, KBTBD11, KCTD20, KDELR3, KHDC4, KIAA1958, KIF12, KIFC3, KISS1R, KITLG, KLHDC9, KLHL5, KRAS, KRCC1, KREMEN1, LAMA5, LAMB1, LAMC1, LFNG, LIMA1, LIN7A, LLGL2, LMAN1, LOC102724594, LPP, LRATD2, LTBP1, LYNX1, LYPLA1, LYRM9, LZTS1, MACROD1, MAD2L1BP, MAFG, MAGI3, MAN2A1, MANBA, MAP1LC3A, MAP2, MAP2K1, MAPK8IP3, MDFI, MDFIC, MECOM, MEGF9, MELTF, METRN, MFHAS1, MGAT3, MITF, MMD, MME, MMP14, MMP24OS, MORN3, MOXD1, MPST, MPV17L, MR1, MSANTD3, MSI2, MSR1, MSTO1, MSX1, MTR, MTSS1, MUC20, MUS81, MVB12B, MXRA8, MYOM1, MYRF, N4BP2, NAGA, NBPF11, NBPF12, NCSTN, NEBL, NEIL1, NET1, NFATC4, NFIC, NID1, NLGN4X, NPTX2, NR2F2, NRIP1, NRP2, NRXN3, NSMAF, NTN4, P3H3, P4HB, PABPC4, PACRG, PAG1, PALM3, PAQR5, PARD6B, PARP16, PBX3, PCDHB5, PDE4DIP, PDGFB, PDGFC, PDGFRB, PDIA3, PDPN, PDXDC1, PGBD5, PHF2, PIK3IP1, PIM1, PIP5K1A, PITPNM3, PLAG1, PLEKHA1, PLOD2, PLS1, PLXNB2, POFUT4, POGLUT2, POGZ, PPIE, PPP3CB, PRRX2, PRTG, PRUNE1, PTGIS, PTGR1, PTGR3, PTP4A3, PTPN3, PTPRD, PTPRF, PYROXD1, QNG1, RARRES2, RASGRP2, RASL12, RBM23, RBPJ, RBPMS2, RCC2, RCOR2, RECQL, RGP1, RGS3, RGS9, RIOK3, RIPPLY3, RPL4, RPS2, RPS20, RRAS2, SALL4, SCIN, SCMH1, SEC14L6, SEC61B, SEMA3B, SEMA4A, SEMA4D, SERF2, SERINC5, SERPINF1, SERPING1, SFRP1, SHH, SLC16A3, SLC16A5, SLC2A1, SLC2A10, SLC2A3, SLC31A1, SLC35B2, SLC36A4, SLC38A10, SLC44A5, SLITRK5, SMAD6, SMCO4, SMIM14, SMIM30, SMOC2, SOX6, SPP1, SRP9, STK33, SULF2, SYBU, TARS2, TBC1D32, TBX2, TDRP, TEAD3, TFPI, TGOLN2, THSD7A, TM2D3, TM7SF3, TMC6, TMEM107, TMEM123, TMEM141, TMEM14B, TMEM181, TMEM200B, TMEM245, TMEM45A, TMEM47, TMEM63B, TMEM8B, TMEM94, TMEM98, TNFRSF10B, TNFRSF11B, TOR4A, TOX3, TRAPPC8, TRIM6, TRIOBP, TRIQK, TRPT1, TSPAN5, TTBK2, TTC14, TUB, TULP3, TUSC3, UBALD2, UBL3, UGCG, UGDH, UNC50, UTRN, VANGL2, VASN, WDR19, WDR72, WDR86, WEE1, WNK2, WNT5A, WWC2, YPEL2, YPEL3, ZC3H6, ZDBF2, ZDHHC8, ZFAND3, ZNF189, ZNF253, ZNF397, ZNF532, ZNF618, ZNF687, ZNF738

Column: 13046_2025_3537_MOESM1_ESM.xlsx-Signature_8-ENSEMBL; 13046_2025_3537_MOESM1_ESM.xlsx-Signature_8-SYMBOL
Genes (403): AAMP, ABI1, ACAD9, ACKR2, ADAM17, AGPAT3, AGPS, AMFR, ANAPC5, ANGEL2, APH1A, ARHGAP21, ARHGEF40, ARL10, ARL4C, ARPC4, ARPC5, ATP5F1C, ATP5PB, ATP6V1C1, ATXN2, ATXN7L3B, AZIN1, B3GALNT1, BAP1, BBS10, BEX4, BIVM, BRI3BP, BROX, C1orf198, C21orf91, C8orf82, CACUL1, CACYBP, CAND1, CAPN2, CARM1, CCDC181, CCT2, CCT8, CD2BP2, CDC37, CEP15, CHD7, CHD8, CHL1, CHML, CHMP4C, CHODL, CLNS1A, CMSS1, COMMD4, COMMD5, COPS5, CPNE3, CSRP1, CSTF2T, CTPS2, CTTNBP2NL, CTXN1, CYB5R2, CYFIP2, DAD1, DARS2, DCAF13, DCTN3, DCTPP1, DDAH2, DDX1, DENR, DHTKD1, DHX9, DIS3L, DKK1, DMKN, DNALI1, DOK5, DPY19L4, DSCC1, DTL, DTX4, DUSP6, DYNLL1, DYNLL2, E2F5, EBAG9, ECHDC3, EIF3E, EIF3H, EIF3M, EIF4G1, ELOC, ELOVL6, EMC2, ENAH, ENY2, EPB41L2, EPC1, EPHA1, EPM2AIP1, EPPK1, EPS8L1, ESD, ESRP1, ETV1, ETV4, EXOC7, FAM171A1, FAM181B, FAM50B, FBRSL1, FBXW11, FH, FLNA, FRAT2, FRMD4A, FUS, FXR1, G3BP2, GABRA3, GATA3, GDAP1, GDI2, GLUL, GNAI3, GNG7, GPSM3, GRHL3, GTF2E1, GTPBP4, H1-10, HCAR1, HDGFL3, HMGB1, HNRNPA1, HNRNPA3, HNRNPDL, HNRNPM, HOXB2, IARS2, ICE1, IMPDH2, IRF6, IRS2, KANK2, KAT6A, KAT7, KCNMB4, KCTD10, KCTD12, KDM5B, KHDRBS1, KIF22, KIF9, KLK6, KLK7, KNTC1, KREMEN2, KRR1, KRT13, KRT19, KRT4, KRT81, LARGE2, LBH, LDAH, LDOC1, LLPH, LMO4, LRIG1, LRRCC1, LY6E, LY6K, MACROH2A2, MAF1, MAGEA4, MAP3K1, MARCHF9, MARCKSL1, MAZ, MBTD1, MCM10, MCM4, MCM7, MDH2, MEAF6, MEST, METAP2, MIMS2, MLH1, MLXIP, MRPS23, MRPS28, MRPS33, MRPS7, MRRF, MSH2, MTA2, MTDH, MYBBP1A, MYL11, MYLIP, NAB1, NAP1L1, NASP, NBDY, NCOA2, NCOR2, NDN, NDUFB4, NELFA, NELFE, NES, NEU4, NGDN, NHERF1, NKAPD1, NOP16, NPM1, NRM, NSL1, NSMCE2, NT5C, NUBPL, NUCKS1, NUDCD1, OTUD6B, PABPC1, PAICS, PBX1, PCDH17, PDLIM7, PEBP1, PEX26, PFN1, PFN2, PHB1, PHLDA1, PIP4K2C, PKIA, PLRG1, PLXDC2, POGLUT1, POLB, POP1, PPDPF, PPIA, PPP1R16A, PRDM4, PRDX6, PRKCB, PRMT1, PRMT6, PRTFDC1, PSMB7, PTDSS1, PUF60, PXDN, RAB25, RAB3GAP2, RAD21, RAN, RAP1B, RASSF10, RBM12B, RBM22, RDH14, RMDN1, RMI2, RNF126, RNF34, RNF40, RNF44, ROBO1, RPL15, RPL24, RPL30, RPL32, RPL37, RPL38, RPL6, RPL7, RPLP1, RPS15, RPS26, RPS3A, RPS6KA6, RPS8, RPSA, RRP15, RRS1, RTF1, RUVBL1, SACK1H, SBNO1, SCARA3, SCEL, SCRIB, SERBP1, SERTAD4, SETD1B, SF3A3, SF3B3, SFPQ, SLC48A1, SLC6A15, SMARCC1, SMYD2, SNCG, SNRPD1, SNRPE, SOSTDC1, SOX2, SP1, SPARC, SPIN4, SPPL3, SPRY1, SRSF9, STMN1, STMP1, SUDS3, SUMF1, SUPT16H, SUPT20H, SYT5, TAF9B, TBCD, TBX3, TENM3, TERF1, TEX10, TFAP2A, TFAP2C, THEM6, THRAP3, TIMELESS, TIMMDC1, TMED2, TMEM125, TMEM205, TMPO, TNNT1, TOX4, TRA2B, TRIM24, TRMT10C, TRMT1L, TUBB, TUSC1, TWNK, TYW2, UBE2N, UBE2T, UBFD1, UBR5, UCHL5, UMPS, UQCRB, USP11, USP6NL, UTP23, UTP25, VAMP8, VCPIP1, VEZT, VIRMA, VPS33A, WAC, WDR48, YEATS4, YWHAQ, YWHAZ, ZBTB10, ZC4H2, ZFP41, ZIK1, ZNF121, ZNF134, ZNF217, ZNF219, ZNF229, ZNF250, ZNF268, ZNF300, ZNF354C, ZNF462, ZNF48, ZNF512B, ZNF572, ZNF605, ZNF623, ZNF629, ZNF664, ZNF677, ZNF696, ZNF7, ZNF772, ZSCAN31, ZSWIM7, ZWILCH, ZYX

Column: 13046_2025_3537_MOESM1_ESM.xlsx-Signature_9-ENSEMBL; 13046_2025_3537_MOESM1_ESM.xlsx-Signature_9-SYMBOL
Genes (286): A4GALT, ABCA4, ACTA2, ADGRL2, ADK, AGR2, AGR3, AHNAK, AKAP19, AMIGO2, AMN, ANGPTL4, ANKMY2, ANXA1, ANXA3, ANXA4, AP3M2, APOL1, APOL6, APP, ARHGAP45, ARHGEF16, ASRGL1, ATF4, ATP5F1A, BAIAP2L2, BASP1, BCL2L1, CALCA, CAPN12, CAPNS1, CASP6, CAV1, CCDC146, CCNL2, CCZ1, CD151, CD74, CDC50A, CDH1, CDS1, CELF2, CFI, CLDN1, CMPK2, COBL, COL18A1, COL6A1, CPM, CRAT, CRYBG1, CSTB, CTSS, CTTNBP2, CXCL5, CYB5A, CYP4F11, DCAF12L1, DDX60, DDX60L, DENND1C, DHRS3, DIRAS2, DNM2, DOK4, DTX3L, DVL1, ECE1, ECI1, EDN1, EIF2AK2, EMP1, EPN1, EPSTI1, ERI1, ERICH1, ERRFI1, ESPN, ESR1, ETHE1, ETS2, EYA3, F3, FBXO25, FCGBP, FCHO1, FNTA, FOXK1, FSTL1, GATD3, GGA1, GIPC1, GLIS3, GPAT4, GSTK1, H2AC6, HELZ2, HERC6, HES2, HGSNAT, HMGCL, HOOK2, HOXA10, HSBP1L1, HSDL2, HSPG2, ICAM5, IER5, IFI27, IFI35, IFI44, IFI44L, IFI6, IFIH1, IFIT1, IFIT3, IFITM3, IGFBP3, IL20RA, IL6R, ISG15, ISYNA1, ITGB4, JAK3, KCNE3, KIAA0930, KIAA1143, KIF13B, KIF1B, KLF5, KLK10, KXD1, LGALS1, LGALS3BP, LRRC41, LSR, LY75, MBOAT7, MGLL, MICOS10, MIER1, MX1, MYADM, MYH14, NCOA7, NEK6, NEURL1, NFKB1, NIBAN2, NT5C2, NUDT3, NUP50, OAS1, OAS2, OAS3, PACSIN2, PALMD, PARP12, PARP14, PARP9, PDE7B, PDLIM1, PDLIM5, PDXK, PGD, PGPEP1, PHACTR4, PHYHD1, PLCG2, PLPP5, PMM1, POLR3GL, PPA2, PRKCZ, PRKX, PRMT2, PRR5L, PRRG4, PRXL2B, PSMB9, PTBP3, PTGS1, PTK6, PWP2, PYGL, RAB11FIP1, RABL2B, RANGAP1, RASIP1, RASSF7, RBAK, RGS10, RHBDF2, RHEX, RIGI, RIPK4, RNF183, RPL12, RPL13A, RPL22, RPL28, RPL34, RPL35, RPLP0, RPLP2, RPS10, RPS23, RPS24, RPS9, RSAD2, S100A10, SACK1F, SAMHD1, SCAF11, SDC4, SELENOW, SERPINB1, SERPINB9, SGK1, SGK2, SH2D3A, SH3RF1, SHFL, SHROOM3, SLC17A9, SLC18B1, SLC25A23, SLC26A2, SLC44A1, SLC44A2, SLC66A2, SLC6A6, SLC8B1, SLFN12, SLPI, SOX17, SPINT1, SRGAP3, SRSF4, SSU72, ST14, STAT3, STAT6, STMN3, STYXL1, SYK, SYTL1, TAF12, TFCP2L1, TGFBR2, THAP3, THUMPD3, TICAM1, TJP3, TMEM101, TMEM139, TMEM184B, TMEM51, TMOD1, TMPRSS3, TNFAIP3, TNFRSF1B, TNFRSF25, TRIM22, TRPV4, TSEN34, TSPAN15, TSPO, TST, TTC39B, TWF2, TXN, UGT2B7, UPK1B, VAMP3, VAV3, VDAC3, WIPI2, XAF1, ZC3HAV1, ZNF264, ZNF358, ZNF395, ZNF525, ZNF597, ZNFX1
